Paper: PMC10170831
Source: Rummagene, which extracts columns of genes from supplementary tables. Genes are given as human symbols even where the study used another organism, and not in the table's order.

Column: 12964_2023_1101_MOESM2_ESM.docx-0-Gene_name; 12964_2023_1101_MOESM2_ESM.docx-2-Antibody
Caption: Total RNA was extracted from cells using Trizol (INV-**1**)  ﻿Additional file 1. Supplementary figure and tables
Genes (6): CXCR3, NCR1, NCR3, KLRK1, CD69, CXCR4
